Paper: PMC13738108
Gene lists read by software from the paper's tables and supplementary files (Rummagene). Names were converted to human gene symbols, whatever the organism studied; row order is not kept.

Column: v1.xml-Table_1-MCC; v1.xml-Table_1-MNC; v1.xml-Table_1-Degree; v1.xml-Table_1-Closeness; v1.xml-Table_1-EPC
Genes (10): TNNI1, TNNC1, MYH11, SHC4, NEB, TNNT2, MYL1, TGFB2, ACTN2, TNNI2

Column: v1.xml-Table_1-Bottleneck
Genes (10): MYOZ1, TNNT2, TNNC1, ACTN2, TGFB2, MYH11, TNNI2, MYL1, TNNI1, SHC4

Column: mmc1.docx-0-Gene
Genes (8): TNNI1, MYL1, TGFB2, MYH11, ACTN2, TNNT2, TNNC1, TNNI2
